Paper: PMC11067085
Source: Rummagene, which extracts columns of genes from supplementary tables. Genes are given as human symbols even where the study used another organism, and not in the table's order.

Column: 40001_2024_1847_MOESM5_ESM.xlsx-MtoH_marker-HGNC_symbol
Genes (14): PDE6G KRT18 THNSL2 MYOC IL33 PRSS56 IER3 CEBPD TYMP IGF2 HES1 FOXD1 RHO PMEL
